Paper: PMC4255813
Gene lists read by software from the paper's tables and supplementary files (Rummagene). Names were converted to human gene symbols, whatever the organism studied; row order is not kept.

Column: phy2-2-e12206.nxml--Symbol
Caption: mode (free wheel running or resistance wheel running), reflecting 4 weeks of the experiment. **Table 3**  The 10 hippocampal transcripts induced and 10 most repressed with resistance wheel running (RWR)Up‐regulated moleculesNYXCyp2c40 (includes others)PGK2CDC6Cyp2b19FGFR4Olfr1436/Olfr1437ANXA8L2 (includes others)NCF2CCKARDown‐regulated MoleculesCXCL1PRLCXCL9PDK4CCL13DOCK8OR6C1IL10ATP7BTRPM1
Genes (16): NYX NCF2 DOCK8 PGK2 ATP7B PDK4 CCKAR CCL13 FGFR4 CXCL1 OR6C1 CDC6 TRPM1 CXCL9 PRL IL10
